Paper: PMC5504316
Gene lists read by software from the paper's tables and supplementary files (Rummagene). Names were converted to human gene symbols, whatever the organism studied; row order is not kept.

Column: CAM4-6-1673.nxml--Biomarker
Caption: total numbers of patients tested for each biomarker are listed in Tables 2 and **3**  Mutation frequency as determined by next‐generation sequencingABL1AKT1ALKAPCATMBRAFBRCA1BRCA2CDH1c‐KITcMETCSF1RCTNNB1EGFRERBB2ERBB4FBXW7FGFR1FGFR2FLT3GNA11GNAQGNASHNF1AHRASIDH1JAK2JAK3KDRKRASMLH1MPLNOTCH1NPM1NRASPDGFRAPIK3CAPTENPTPN11RB1RETSMAD4SMARCB1SMOSTK11TP53VHL
Genes (45): BRCA1, PTPN11, GNA11, NRAS, PTEN, GNAS, CTNNB1, ALK, CSF1R, CDH1, FGFR1, MLH1, NOTCH1, NPM1, STK11, RB1, KRAS, JAK3, RET, ERBB2, BRCA2, VHL, TP53, KDR, IDH1, FLT3, PDGFRA, FGFR2, SMO, JAK2, SMARCB1, MPL, APC, BRAF, HNF1A, EGFR, PIK3CA, ATM, AKT1, ERBB4, ABL1, FBXW7, HRAS, SMAD4, GNAQ

Column: CAM4-6-1673-s004.xlsx-NGS-Gene
Caption: for mutation are shown in Table 3. Specific allele changes are listed in Table **S3**  Table S3. Targeted sequencing results for patient samples tested  Click here for additional data file
Genes (586): CD79B, FGF4, BTG1, TMPRSS2, STK11, PALB2, AKAP9, NOTCH2, TRAF7, PMS2, ACKR3, MYCL, HSP90AB1, PIM1, YWHAE, CNBP, SDC4, MYCN, ADGRA2, CNTRL, SRGAP3, TCL1A, NRAS, BRD3, LASP1, LRP1B, SRSF3, GOPC, FLI1, TRIM26, CDC73, CCDC6, PRF1, BCL6, VEGFA, BLM, FGFR2, FGFR1, ATIC, ACSL3, NOTCH1, DDX5, RNF43, DDX6, TRRAP, PAX7, IKBKE, MUTYH, CASP8, STAT3, NT5C2, MLLT6, RPN1, JAK2, SFPQ, GRIN2A, ETV5, EBF1, TLX1, PRRX1, ERCC5, CAMTA1, ETV4, KCNJ5, GNA13, NUP214, HOXA11, PAX5, CCND1, KLHL6, MCL1, GPHN, TOP1, FGFR4, H3C2, ATRX, BRAF, NUTM1, DNMT3A, EZR, PPP2R1A, PRCC, ERBB2, SS18, WT1, FNBP1, ZNF217, PER1, MSH6, IDH2, FBXW7, SEPTIN9, CIC, PSIP1, FBXO11, ZNF703, ROS1, SS18L1, BCL9, ARHGAP26, ELF4, FGF23, NSD3, MDM2, FLT3, CBL, MSI2, MUC1, AFDN, KAT6B, FANCF, CACNA1D, TGFBR2, XPO1, VHL, WWTR1, STAT5B, CDKN2B, AXL, LMO1, ALDH2, COPB1, SF3B1, ARID1A, MYH11, MLLT11, NFE2L2, TCF7L2, BRCA1, EIF4A2, COL1A1, CBFB, ATR, HSP90AA1, H3-3B, CLTCL1, TCF3, EGFR, MRTFA, BTK, IRS2, FOXO4, NUTM2B, ERBB4, MDM4, HOXA13, VEGFB, MEN1, MPL, IKZF1, ALK, NKX2-1, RAF1, FGF19, POT1, KLK2, RPL10, TNFRSF14, PHF6, ELL, ARAF, NF1, ERCC1, RBM15, DDX10, PTCH1, LYL1, ZNF521, RMI2, SDHC, PDCD1, RAD51, H3-3A, IL21R, EML4, FGF6, BRIP1, PRKDC, EWSR1, BCL11A, MED12, ZNF384, RPL22, HOXD13, MYB, JUN, PICALM, IL2, TNFRSF17, SOCS1, UBR5, ARID2, SMO, SETBP1, ASPSCR1, PHOX2B, FIP1L1, PDGFRB, SMARCB1, ATP2B3, CDK6, FUS, ZMYM2, EZH2, BMPR1A, CANT1, DOT1L, MAP3K1, LGR5, KDM5C, FHIT, LCP1, KIF5B, FOXP1, NPM1, PRDM16, TAL2, TTL, CLP1, PDGFB, PDK1, RABEP1, ESR1, KDR, ECT2L, CCNB1IP1, CALR, CEP43, PBRM1, RAD51B, TET2, MLLT3, PIERCE2, AXIN1, DDR2, CIITA, TRIM33, WAS, FAS, SET, SPOP, REL, CDKN2C, SLC45A3, LRIG3, FOXA1, SPEN, U2AF1, BCL2L2, ATP1A1, INHBA, CBLC, CREBBP, CD79A, CRTC3, DAXX, DEK, DDIT3, PTEN, PAX3, RANBP17, MYH9, SRC, NR4A3, BCL7A, CTNNB1, GPC3, SPECC1, PIK3R2, ITK, PRDM1, FGFR3, RPL5, SNX29, FEV, SEPTIN5, KMT2D, CHEK1, MAF, KMT2C, HOOK3, NCKIPSD, NCOA1, POU5F1, GNAS, PDGFRA, OLIG2, TERT, SBDS, SSX1, NSD1, ERG, HEY1, BCR, HOXA9, TPM3, EP300, EPHA3, PPARG, TLX3, RUNX1, CDKN2A, RAP1GDS1, AFF3, RICTOR, FGF3, DNM2, BRCA2, XPC, CHIC2, MTCP1, FANCE, PATZ1, KDM5A, EPHA5, NFKBIA, PDE4DIP, PAFAH1B2, KRAS, COX6C, EPS15, NBN, NSD2, SH3GL1, GAS7, AKT1, TP53, LMO2, RNF213, HGF, MNX1, BCL2, SUFU, MEF2B, CCNE1, SEPTIN6, ELN, XPA, GOLGA5, EXT1, FANCG, GATA2, TAF15, FANCA, FLT4, SRSF2, CRKL, PIK3CG, AURKB, BUB1B, WIF1, STIL, CEBPA, PAX8, ZNF331, HOXD11, TFRC, BARD1, BRD4, PTPN11, CDK12, NTRK1, HNRNPA2B1, NFIB, JAK1, NF2, AKT3, CD274, TAL1, ERC1, MRE11, CDK4, FH, PIK3R1, RAD21, STAG2, RECQL4, ABL1, KEAP1, CYP2D6, WDCP, TCEA1, ABI1, ERBB3, CD74, TRIM27, LCK, NCOA2, MAML2, LIFR, HOXC13, HRAS, AFF4, CDKN1B, RAD50, ERCC4, ABL2, GNAQ, RAC1, BCL3, CTLA4, SDHB, POU2AF1, GATA3, IGF1R, TFG, CBLB, CTNNA1, ERCC2, MSH2, CDX2, CSF1R, FUBP1, ELK4, CTCF, GNA11, BCL10, SDHD, KDM6A, PLAG1, EXT2, HNF1A, IDH1, FSTL3, CREB3L2, TPR, PMS1, HMGA2, ARFRP1, MAP2K2, SETD2, ZBTB16, FOXO3, PDCD1LG2, EMSY, TFE3, MSN, FANCL, NTRK2, SUZ12, LPP, SDHAF2, PIK3CA, CCND2, PRKAR1A, CNOT3, SYK, CLTC, SOX2, NUP93, ATM, CREB1, TSC2, MLLT1, KLF4, RPTOR, NONO, ASXL1, MYD88, CHN1, TENT5C, APC, CRTC1, HIP1, HERPUD1, KIAA1549, FCRL4, CARD11, DICER1, AKT2, SLC34A2, AMER1, FGF10, KMT2A, ARHGEF12, FLT1, ZRSR2, MAFB, CHEK2, GATA1, NACA, MAP2K1, ATF1, CHCHD7, RHOH, MTOR, NDRG1, SMARCE1, NIN, FLCN, TFEB, RALGDS, TSHR, MALT1, OMD, CDH11, BAP1, ETV6, SH2B3, NUP98, KAT6A, JAZF1, BCL2L11, FANCC, KNL1, VTI1A, TBL1XR1, KDSR, SMARCA4, EPHB1, TPM4, IL7R, GSK3B, MAX, FOXL2, KTN1, CCND3, PCM1, CCN6, PML, MECOM, HLF, SMAD4, PAK3, POLE, MITF, TRIP11, ARNT, SMAD2, STAT4, H4C9, AURKA, LHFPL6, GMPS, MLH1, MAP2K4, CARS1, THRAP3, HMGA1, WRN, JAK3, PTPRC, FANCD2, IRF4, DDB2, TCF12, CDK8, PCSK7, RARA, GID4, CSF3R, ETV1, TSC1, TNFAIP3, MN1, CBFA2T3, FGF14, NTRK3, NUMA1, BCOR, IL6ST, MLLT10, BIRC3, SOX10, BCORL1, HOXC11, P2RY8, NCOA4, AFF1, USP6, PBX1, RB1, CYLD, RET, MLF1, NFKB2, MYC, ACSL6, CRLF2, CREB3L1, ERCC3, TET1, BCL11B, CDH1, FOXO1, TFPT

Column: CAM4-6-1673-s004.xlsx-Sanger-Assay; CAM4-6-1673-s004.xlsx-Sanger-BioMarker
Caption: for mutation are shown in Table 3. Specific allele changes are listed in Table **S3**  Table S3. Targeted sequencing results for patient samples tested  Click here for additional data file
Genes (8): PIK3CA, ALK, BRCA2, KRAS, BRAF, BRCA1, EGFR, NRAS
